Paper: PMC9976407
Source: Rummagene, which extracts columns of genes from supplementary tables. Genes are given as human symbols even where the study used another organism, and not in the table's order.

Column: 12967_2023_Article_3994.nxml--Gene; 12967_2023_Article_3994.nxml--HGNC_ID
Caption: The patient (BAV-PED-10) carried a homozygous ROBO4 variant (p. Arg776Cys) (Table **3**)  Variants coordinatesROBO1ROBO2ROBO3ROBO4SLIT1SLIT2SLIT3
Genes (7): ROBO1, ROBO2, ROBO3, ROBO4, SLIT1, SLIT2, SLIT3
